Paper: PMC9679658
Gene lists read by software from the paper's tables and supplementary files (Rummagene). Names were converted to human gene symbols, whatever the organism studied; row order is not kept.

Column: main.pdf-2-Unnamed_0; main.nxml--Unnamed_0
Caption: of these factors and geological characteristics was assessed by Spearman correlation coefficient (SCC) in **Table 1**  Spearman correlation coefficient for shield parameters and geological characteristicsCRSARMFMTUEPLEPPRFPITPISEGC
Genes (6): AR, GC, LEP, MCAT, TPI1, TWIST1
